Gene lists read by software from the paper's tables and supplementary files (Rummagene). Names were converted to human gene symbols, whatever the organism studied; row order is not kept.

Genes (7): AIMP2, CCDC137, DGCR8, FLOT2, FOXM1, GAPDH, LASP1
Column: 40001_2025_Article_3047.nxml-Table_1-Gene

Paper: PMC12486682
